Paper: PMC11719340
Gene lists read by software from the paper's tables and supplementary files (Rummagene). Names were converted to human gene symbols, whatever the organism studied; row order is not kept.

Column: mmc1.pdf-2-AGPAT1; mmc5.pdf-24-AGPAT1
Genes (20): GNPAT, LPCAT3, CHKB, LPIN3, AGPAT4, AGPAT2, LPCAT2, AGPS, PCYT1B, CHPT1, LPIN1, CEPT1, PCYT1A, AGPAT3, LPIN2, PEMT, CHKA, LPCAT4, PTDSS1, LPCAT1

Column: mmc5.pdf-7-Unnamed_0
Genes (32): LPCAT2, PLA2G4F, GNPAT, CHKA, CHKB, PTDSS1, PLA2G4B, CEPT1, AGPAT2, PLA2G4A, ABHD5, GPAT4, PEMT, PLA2G4E, GPAM, AGPAT4, PLA2G4D, GPAT2, LPIN3, LPCAT3, PCYT1B, PCYT1A, AGPAT1, LPCAT4, GPAT3, AGPAT3, LPIN2, LPCAT1, PLA2G4C, CHPT1, LPIN1, AGPS
